Source: Rummagene, which extracts columns of genes from supplementary tables. Genes are given as human symbols even where the study used another organism, and not in the table's order.

Genes (38): USP1 USP10 USP11 USP12 USP13 USP14 USP15 USP16 USP17L2 USP18 USP19 USP2 USP20 USP21 USP22 USP26 USP27X USP28 USP29 USP3 USP32 USP33 USP34 USP35 USP37 USP39 USP4 USP42 USP43 USP44 USP46 USP47 USP5 USP54 USP6 USP7 USP8 USP9X
Column: 12935_2022_2524_MOESM1_ESM.docx-0-Table_S1_List_of_DUBs_highly_expressed_in_cancers
Caption: cancers by in situ hybridization indicated that DUBs are frequently dysregulated in tumor samples [**1**]  Additional file 1: Table S1. List of DUBs highly expressed in cancers

Paper: PMC8935717
